Gene lists read by software from the paper's tables and supplementary files (Rummagene). Names were converted to human gene symbols, whatever the organism studied; row order is not kept.

Genes (264): ALDH1A2, MN1, INPP5A, POU4F1, CRYBA4, ZIC2, CSTF3, NEUROD6, SOX5, TCF7L2, NR2F1, VAX1, ZEB2, ATG4C, ZNF503, PAX6, LMO4, ESRRG, TCF4, IRX4, KCTD15, PMFBP1, ESRRB, NR4A2, IRX3, RNF144A, BAZ2B, UNCX, HIPK3, BARHL2, GPD2, DYNLRB2, ABCC4, MCTP1, IKZF1, PEX14, POU3F2, IL20RB, LDB2, ATP9B, TBX2, MLF1, TOB1, DLX6, PCCA, CASZ1, FOXP2, KCTD1, GALNT17, SATB1, QTMAN, ZNF507, RAB28, MEIS2, USH2A, AP3B1, SOX11, NR2F2, ZFHX3, SHOX2, SMAD6, LBX1, PELO, PAX2, TCF12, NR2E1, SHTN1, DMRT3, SPMIP7, HHEX, OLIG3, HOXB6, LMBR1, SALL1, ZIC5, GK2, LMX1B, BNC2, FIGN, GRB14, PAQR3, IRX1, RIC3, CRB2, ADI1, TMEM33, HOXD10, HOXA11, HOXA2, CXXC4, NBEA, TMCO5A, DUSP29, RIMS2, ZIC1, MECOM, CUX2, TFEC, ADAMTS16, KCTD3, DPH6, HOXB4, ZBTB18, TOX3, POU4F2, GYPA, GALNT5, ZNF536, HOXB5, SPRY1, PHOX2B, SP8, POU3F1, FOXP1, TAS1R2, SOX2, EBF3, SOX1, GLI3, SLC25A21, MEIS1, ISL1, NEK7, ARRDC3, ATP5MC3, CREB5, IRX6, SALL4, LMO1, HOXC5, ZNF521, GALR1, CDCA7, COMTD1, SH3GL2, MDFIC, ZFP64, PPP1R3A, PEX2, PKN2, BCL11A, NKX2-2, MITF, ATF2, GBF1, SDCCAG8, VRK2, POU6F2, HOXC11, VRK1, MTX2, MAP2K5, HNRNPA3, PRDM16, KCNH8, TBCA, PITX2, PAX7, NKX6-1, ICE2, DLX1, NKX2-4, AGAP1, DENND1A, ID4, SP4, RYBP, MAPKAP1, TIAL1, FXR1, ZNF281, GPR26, ZIC4, SOX6, ARRDC4, ARHGEF16, TFAP2D, DENND1B, ARHGAP15, RAB11FIP2, MMP2, RERE, COXFA4, DNAH11, GSX1, ZFHX4, FZD10, LHX9, DYNC1I2, HHIP, SRRM1, AATF, RPL41, SALL3, SCAF11, LSM6, XRN2, IFNGR1, EMX2, IRX2, BDNF, NNMT, SOX21, OSTM1, FOXB1, ARX, ZNF326, ZNF703, CYP7B1, MAB21L2, GBX2, AUTS2, OTX1, KLHL14, BHLHE22, HS2ST1, TLE3, LHX1, HOXC10, ITGB3BP, HOXB3, EGLN3, PSMD14, HOXA5, RUNX3, HOXA7, ZFPM2, ANXA2, TNPO1, EVX2, MKI67, OTP, KAT6B, ZNF516, EYA1, VTI1A, PBX3, VPS13B, GPATCH8, PTCH1, TFAP2A, LNPK, JARID2, ZNF644, FCHO2, CCDC68, OTX2, VASH1, HIF1AN, GNA14, ITGA2B, FOXD3, ST18, ARMC1, NPAS3, MAB21L1, IRX5, SLC35B3, NCAM1, COX6C, NFATC1, NFATC2, SOX14, DACH1
Column: gb-2007-8-2-r15-S10.xls-Human_CNEs_and_associated_genes-Unnamed_3
Caption: the C. elegans genome, their nearest genes and their human orthologs. Additional data file **10**  Additional data file 10Coordinates of the human CNEs from Woolfe et al. [4] with their nearest genes assigned using the same method as for the wCNEs  Click here for file

Genes (40): ZNF503, TFAP2A, MAB21L2, SALL1, ZNF703, PAX6, SALL3, ZIC2, CUX2, SOX1, RERE, MAB21L1, PITX2, NR2E1, PRDM16, DRGX, TFAP2D, POU4F1, ZFHX4, RUNX3, MECOM, SOX2, TBX2, NKX6-1, HOXB5, ZFHX3, POU4F2, BARHL2, PTCH1, ZEB2, IRX6, ZIC4, NR4A2, HOXA5, RIMS2, HOXC5, EBF3, IRX4, SALL4, ZIC1
Column: gb-2007-8-2-r15.nxml--Unnamed_5
Caption: in Drosophila that are associated with the conserved elements identified by Glazov et al. [**1**]  Orthologous genes associated with CNEs (and uc-elements) in humans, flies and wormsGene nameATBF1ZFHX4BARHL2CUTL2EBF3ENSG00000165606EVI1PRDM16HOXA5HOXB5HOXC5IRX4IRX6MAB21L1MAB21L2NKX6-1NR2E1NR4A2PAX6PITX2POU4F1POU4F2PTCHRERERIMS2RUNX3SALL1SALL3SALL4SOX1SOX2TBX2TFAP2ATFAP2DZFHX1BZIC1ZIC2ZIC4ZNF503ZNF703

Paper: PMC1852409
